Paper: PMC6906314
Source: Rummagene, which extracts columns of genes from supplementary tables. Genes are given as human symbols even where the study used another organism, and not in the table's order.

Column: 41437_2019_260_MOESM2_ESM.xlsx-Sheet1-Unnamed_3
Caption: Table S2
Genes (30): RASA1, TENM1, CDT1, COL28A1, ATF7IP, LAMA3, MEGF8, MARCO, ZAN, FBN1, TNC, CSMD2, SLC68A1, PRG4, UBQLN1, COL27A1, ITGB8, MGA, MYCBP2, SDR42E2, NIBAN1, UBE2O, TNR, COL2A1, CUBN, RBM12, STAB1, TIE1, TNN, OTOG

Column: 41437_2019_260_MOESM3_ESM.xlsx-Sheet1-Unnamed_5
Caption: sorting, or introgression. For example, Saguaro identified seven discordant topologies of which two, spanning **3**  Table S3
Genes (34): PCDH18, LAMA3, DHX40, SUMO1, CD300LG, FAT4, HLA-DPB1, ZBED11, KLF9, RAB23, SULT1A1, ADAMTS9, PRR3, ZNF407, CLEC12A, RASD1, UEVLD, PLPP1, AZGP1, ZNF462, MRPS18B, ABCA10, CD36, RAB13, PGC, DSC3, KLF11, CTSD, SULT1C2, KLF6, RHOJ, NPY2R, ZNF451, ZBTB16
